Gene lists read by software from the paper's tables and supplementary files (Rummagene). Names were converted to human gene symbols, whatever the organism studied; row order is not kept.

Genes (10): CACNA1S, CDSN, HERC2, MUC16, PCLO, PRPF31, QRICH2, SARM1, SCN4A, SEC24D
Column: 12888_2020_Article_2503.nxml--Gene-based_approach
Caption: and the SNV-based approach (including the actual SNV in parenthesis) are shown in Table **3**  Top 10 important genes from SNV-based and gene-based modelsSARM1QRICH2PRPF31SEC24DSCN4ACACNA1SCDSNHERC2MUC16PCLO

Paper: PMC7049199
